Paper: PMC4792794
Gene lists read by software from the paper's tables and supplementary files (Rummagene). Names were converted to human gene symbols, whatever the organism studied; row order is not kept.

Column: nihms713462.nxml--GENE
Caption: (F-SNP and SNPinfo NIH database). The characteristics of the selected SNPs are shown in **Table 2**  Primary information on the analyzed polymorphismsMST1rs6073629MST2LATS1LATS2YAPrs1820453TAZrs6783790FAT4rs1039808RASSF1rs2236947
Genes (7): YAP1 RASSF1 FAT4 LATS2 MST1 STK3 LATS1
